Paper: PMC9729685
Gene lists read by software from the paper's tables and supplementary files (Rummagene). Names were converted to human gene symbols, whatever the organism studied; row order is not kept.

Column: 12672_2022_Article_592.pdf-2-Gene_markers
Genes (37): BCL6, CCR7, CCR8, CD163, CD19, CD2, CD3D, CD3E, CD68, CD79A, CD86, CD8A, CD8B, FOXP3, GATA3, HLA-DPA1, HLA-DPB1, HLA-DQB1, HLA-DRA, IL10, IL13, IL17A, IL21, KIR2DL1, KIR2DL3, KIR2DL4, KIR2DS4, KIR3DL1, KIR3DL2, KIR3DL3, MS4A4A, STAT1, STAT3, STAT4, STAT5A, STAT6, VSIG4
